Source: Rummagene, which extracts columns of genes from supplementary tables. Genes are given as human symbols even where the study used another organism, and not in the table's order.

Genes (91): ACTR8 ALMS1 AP2A2 ARHGAP27 BTN2A1 BTN2A2 BTN3A2 CCDC175 CLPTM1 CLUH CORO7 COX11 CPNE7 CR1 CTSB DALRD3 DDHD2 DMWD DOC2A ELAC2 ELOVL1 EML2 ERI1 FAM167A FAM86B1 FTCDNL1 FURIN GATAD2A GLT8D1 H2BC5 H4C3 HLA-E IRF2BP1 KANSL1 KIF19 KIZ MAPT MCHR1 MED8 MFHAS1 MGMT NAGA NCKIPSD NDFIP2 NDUFA2 NDUFAF7 NEIL2 NEK4 NICN1 NMB NUP50 PACS1 PCCB PCDHA10 PCDHA13 PCDHA2 PCDHA8 PDF PHETA2 PIDD1 PIP5K1A PPM1M PVR RIN1 SFMBT1 SLC30A9 SLC9C2 SMIM45 SNU13 SNX32 STRC SYT12 SYVN1 TIE1 TMEM161B TOMM40 TOP6BL TRAPPC6A TRMT61A WDR6 XKR6 XPNPEP3 ZNF165 ZNF184 ZNF222 ZNF223 ZNF391 ZNF45 ZSCAN16 ZSCAN2 ZSCAN31
Column: 41467_2026_77114_MOESM5_ESM.xlsx-SI_Data_2_5-Unnamed_1

Genes (163): ABITRAM ACTR8 ALMS1 ALOX5AP AP2A2 ARHGAP27 ARID5B ATP8A1 BEND4 BTN2A1 BTN2A2 BTN3A2 C4orf33 C5orf63 CCDC175 CCDC6 CLCN2 CLPTM1 CLUH COL19A1 CORO7 COX11 CPNE7 CR1 CRHR1 CTSB CUL9 CYP7B1 DALRD3 DDHD2 DEDD DMWD DOC2A DRD1 DRG2 EFL1 EIF4G1 ELAC2 ELOVL1 ELP1 EML2 ERI1 FAM167A FAM86B1 FOLH1 FTCDNL1 FURIN GATAD2A GATD1 GLT8D1 H4C3 HIVEP1 HIVEP2 HLA-E HOMER1 IFT57 INPP5D IRF2BP1 KANSL1 KCNN3 KIAA1143 KIF19 KIZ KLC1 KMT2E LAMP1 LRCH3 LRRC37A MAPK3 MAPT MCHR1 MED8 MFHAS1 MGMT MLH1 MTHFD1 MYO1C NAGA NCKIPSD NDFIP2 NDUFA2 NDUFAF6 NDUFAF7 NDUFS2 NEIL2 NEK4 NICN1 NMB NUP50 OSMR PABPC1L PACS1 PCCB PCDHA10 PCDHA12 PCDHA13 PCDHA2 PCDHA8 PCDHB9 PCID2 PDF PHETA2 PIDD1 PIP5K1A PNPLA6 PPM1M PPP1R13B PPP2R2B PRKD1 PRKD3 PSMD2 PVR QPCT RAP2B RCBTB1 RIN1 RNF180 RPL23 RPLP2 SFMBT1 SIRT3 SLC30A9 SLC9C2 SMIM45 SNU13 SNX32 STRC SYT12 SYT16 SYVN1 TALDO1 TIE1 TMEM125 TMEM161B TMEM219 TMEM33 TOLLIP TOM1L2 TOMM40 TOP6BL TRAPPC6A TRMT61A TSPOAP1 TULP4 VWA5B2 WDR6 XKR6 XPNPEP3 XRN2 YWHAB ZDHHC14 ZKSCAN7 ZMAT4 ZNF165 ZNF184 ZNF222 ZNF223 ZNF391 ZNF45 ZNF625 ZNF823 ZSCAN16 ZSCAN31
Column: 41467_2026_77114_MOESM5_ESM.xlsx-SI_Data_2_6-Gene

Genes (135): ACTR8 ALMS1 ALOX5AP AP2A2 ARHGAP27 ARID5B ATP8A1 BTN2A1 BTN2A2 BTN3A2 C4orf33 CCDC175 CCDC6 CLPTM1 CLUH COL19A1 CORO7 COX11 CPNE7 CR1 CRHR1 CTSB DALRD3 DDHD2 DEDD DMWD DOC2A DRD1 DRG2 EFL1 EIF4G1 ELAC2 ELOVL1 ELP1 EML2 ERI1 FAM167A FAM86B1 FTCDNL1 FURIN GATAD2A GATD1 GLT8D1 H4C3 HIVEP1 HIVEP2 HLA-E IFT57 INPP5D IRF2BP1 KANSL1 KIF19 KIZ KLC1 LAMP1 MAPT MCHR1 MED8 MFHAS1 MGMT MLH1 MYO1C NAGA NCKIPSD NDFIP2 NDUFA2 NDUFAF6 NDUFAF7 NEIL2 NEK4 NICN1 NMB NUP50 OSMR PABPC1L PACS1 PCCB PCDHA10 PCDHA13 PCDHA2 PCDHA8 PCID2 PDF PHETA2 PIP5K1A PNPLA6 PPM1M PPP1R13B PPP2R2B PRKD3 PSMD2 PVR RAP2B RCBTB1 RIN1 RNF180 RPL23 SFMBT1 SIRT3 SLC30A9 SLC9C2 SMIM45 SNU13 SNX32 STRC SYT12 SYT16 SYVN1 TALDO1 TIE1 TMEM125 TMEM161B TMEM219 TMEM33 TOMM40 TOP6BL TRAPPC6A TRMT61A TSPOAP1 VWA5B2 WDR6 XKR6 XPNPEP3 XRN2 YWHAB ZDHHC14 ZKSCAN7 ZMAT4 ZNF184 ZNF222 ZNF223 ZNF391 ZNF45 ZSCAN16 ZSCAN31
Column: 41467_2026_77114_MOESM5_ESM.xlsx-SI_Data_2_12-eGene

Genes (135): ACTR8 ALMS1 ALOX5AP AP2A2 ARHGAP27 ARID5B ATP8A1 BTN2A1 BTN2A2 BTN3A2 C4orf33 CCDC175 CCDC6 CLPTM1 CLUH COL19A1 CORO7 COX11 CPNE7 CR1 CRHR1 CTSB DALRD3 DDHD2 DEDD DMWD DOC2A DRD1 DRG2 EFL1 EIF4G1 ELAC2 ELOVL1 ELP1 EML2 ERI1 FAM167A FAM86B1 FTCDNL1 FURIN GATAD2A GATD1 GLT8D1 H4C3 HIVEP1 HIVEP2 HLA-E IFT57 INPP5D IRF2BP1 KANSL1 KIF19 KIZ KLC1 LAMP1 MAPT MCHR1 MED8 MFHAS1 MGMT MLH1 MTHFD1 NAGA NCKIPSD NDFIP2 NDUFA2 NDUFAF6 NDUFAF7 NEIL2 NEK4 NICN1 NMB NUP50 OSMR PABPC1L PACS1 PCCB PCDHA10 PCDHA13 PCDHA2 PCDHA8 PCID2 PDF PHETA2 PIP5K1A PNPLA6 PPM1M PPP1R13B PPP2R2B PRKD3 PSMD2 PVR RAP2B RCBTB1 RIN1 RNF180 RPL23 SFMBT1 SIRT3 SLC30A9 SLC9C2 SMIM45 SNU13 SNX32 STRC SYT12 SYT16 SYVN1 TALDO1 TIE1 TMEM125 TMEM161B TMEM219 TMEM33 TOMM40 TOP6BL TRAPPC6A TRMT61A TSPOAP1 VWA5B2 WDR6 XKR6 XPNPEP3 XRN2 YWHAB ZDHHC14 ZKSCAN7 ZMAT4 ZNF184 ZNF222 ZNF223 ZNF391 ZNF45 ZSCAN16 ZSCAN31
Column: 41467_2026_77114_MOESM5_ESM.xlsx-SI_Data_2_13-eGene; 41467_2026_77114_MOESM5_ESM.xlsx-SI_Data_2_14-eGene

Genes (48): ALMS1 ALPK3 BLTP1 BTN3A2 CCDC92 CHRNA3 CLCN3 CLU CNOT1 CNTN4 COA8 CR1 DNAH10 EPHA1 EPHX2 FAM167A FDFT1 FES FTCDNL1 FURIN GIGYF2 HCN1 HOMER2 ITIH4 KCNK2 KDM4A KIZ LMAN2L MAPT MCOLN1 MICB MRPS33 NSF OSBPL2 PTK2B PTPRF RERE SEMA3A SLC17A4 STAG1 TIE1 TRANK1 VPS33B WDR54 WNT3 XKR6 ZNF589 ZNF592
Column: 41467_2026_77114_MOESM5_ESM.xlsx-SI_Data_2_19-Unnamed_15; 41467_2026_77114_MOESM7_ESM.xlsx-Fig3C-Unnamed_15

Genes (19): ANKRD45 BRAF BTN3A2 C1orf210 CBLC CLPTM1 CNOT1 CTSF DEFB130A DEFB134 FTCDNL1 ITIH3 LMAN2L NANOS2 NSF PTPRF SLC25A19 TMEM89 TNF
Column: 41467_2026_77114_MOESM5_ESM.xlsx-SI_Data_2_19-Unnamed_17; 41467_2026_77114_MOESM7_ESM.xlsx-Fig3C-Unnamed_17

Genes (23): AP5B1 BCAM BTN2A2 BTN3A2 C2orf69 CCDC87 CNNM4 GRB2 HIVEP1 ITIH4 KDM4A KLHL20 LTB NOVA2 PCDHA1 PRAG1 RELB SLC26A6 SLC38A7 TIE1 TMEM161B WNT3 ZSWIM6
Column: 41467_2026_77114_MOESM5_ESM.xlsx-SI_Data_2_19-Unnamed_18; 41467_2026_77114_MOESM7_ESM.xlsx-Fig3C-Unnamed_18

Genes (57): ACTN3 ALMS1 BLK BLTP1 BTN3A2 CACNA2D3 CARMIL1 CCDC92 CDK2AP1 CFL1 CHRNA3 CLCN3 CNTN4 CR1 DNAH10 FDFT1 FURIN GATAD2A GIGYF2 H2BC6 HCN1 HOMER2 MAPT MCOLN1 MGRN1 MICB NCAN NDFIP2 NDUFAF6 NDUFAF7 NECTIN2 NEK1 NIP7 NSF OSBPL2 PAFAH1B1 PBRM1 PLCD3 PRKAR2A PROZ PTK2B PTPRF RBM6 RELB RERE SCRN3 SEPTIN3 SLC17A4 STAG1 TAOK2 TMEM161B USP4 WDR54 WNT3 XKR6 YWHAB ZSWIM6
Column: 41467_2026_77114_MOESM5_ESM.xlsx-SI_Data_2_19-Unnamed_19; 41467_2026_77114_MOESM7_ESM.xlsx-Fig3C-Unnamed_19

Genes (2152): A4GALT AACS AADAT AAGAB ABCA10 ABCA4 ABCA5 ABCA6 ABCA9 ABCB9 ABCC3 ABCD3 ABCD4 ABHD14A ABHD14B ABHD18 ABHD8 ABT1 ACAA1 ACAT2 ACCS ACCSL ACO2 ACOT1 ACOT13 ACOT2 ACOT4 ACOT6 ACTN3 ACTR10 ACTR1A ACTR1B ACTR8 ACVR2B ACY1 ADAM11 ADAM20 ADAM21 ADAM8 ADAMTS6 ADAMTSL3 ADD2 ADGRA1 ADGRV1 ADPRHL1 ADPRM ADRA1A ADRA2B ADSL ADSS1 AFG2B AGAP1 AGL AGPAT5 AHNAK2 AKAP1 AKAP13 AKT1 ALAS1 ALDH5A1 ALDH6A1 ALDOA ALG11 ALG14 ALKBH3 ALMS1 ALPG ALPI ALPK3 ALPP ALS2 ALX4 AMBRA1 AMIGO3 AMN AMOTL2 AMT ANAPC13 ANKFN1 ANKFY1 ANKHD1-EIF4EBP3 ANKRD23 ANKRD36 ANKRD36B ANKRD36C ANKRD39 ANKRD40 ANKRD44 ANKRD45 ANKRD53 ANKRD9 ANO9 ANP32A ANPEP AOC3 AOX1 AP2A2 AP2S1 AP3B2 AP5B1 APBB2 APEH API5 APOBEC3A APOBEC3C APOBEC3D APOBEC3F APOBEC3G APOC1 AREL1 ARFGAP2 ARFGAP3 ARHGAP1 ARHGAP26 ARHGAP27 ARHGAP29 ARHGAP35 ARHGAP44 ARHGEF1 ARHGEF3 ARHGEF33 ARID1B ARID4A ARID5A ARIH2 ARL3 ARL4C ARL4D ARL6IP4 ARMC6 ARMC8 ARMH1 ARMH4 ARPP21 ARRB2 ARTN AS3MT ASB16 ASPG ASPHD1 ASTL ATF4 ATG13 ATL2 ATP11A ATP13A1 ATP2A1 ATP2A3 ATP5MGL ATP5MJ ATP5MK ATP6V0A2 ATP6V0B ATP6V1B1 ATP7B ATPAF1 ATRIP ATXN10 ATXN2L ATXN7L3 AUP1 AVPR1B B2M B3GLCT B3GNT4 B4GALNT4 B4GALT2 B4GAT1 BAG5 BAHD1 BANF1 BBC3 BBOF1 BBS1 BBX BCAM BCAR3 BCL3 BCL7C BECN1 BEST4 BET1L BHLHE40 BICRA BIK BLACAT1 BLK BLM BLOC1S3 BLOC1S6 BMPR2 BNC1 BNIP3 BNIP3L BOLA2B BOLA3 BOLL BORCS7 BORCS8 BRCA1 BRCA2 BRF1 BRI3BP BRMS1 BRSK2 BSN BST2 BTBD1 BTBD19 BTBD6 BTN1A1 BTN2A1 BTN2A2 BTN3A1 BTN3A2 BTN3A3 BZW1 C10orf143 C10orf95 C11orf68 C11orf96 C13orf42 C13orf46 C14orf180 C14orf39 C15orf40 C15orf61 C15orf62 C16orf54 C17orf67 C1QL1 C1orf116 C1orf210 C1orf50 C1orf74 C2orf15 C2orf42 C2orf66 C2orf69 C2orf78 C2orf81 C2orf92 C3orf62 C4B C4orf33 C5AR1 C5AR2 C6orf62 C8orf48 CA10 CAB39L CACNA1G CACNA1I CACNA2D2 CACNA2D3 CADM4 CALHM1 CALHM2 CALM3 CALML4 CALY CAMK1G CAMKK1 CAMTA1 CAPN3 CARF CARMIL1 CASP8 CASZ1 CATSPER1 CATSPER2 CATSPERH CATSPERT CAVIN1 CBLC CBR4 CBX7 CBY1 CCDC134 CCDC142 CCDC150 CCDC17 CCDC175 CCDC200 CCDC24 CCDC25 CCDC32 CCDC43 CCDC61 CCDC62 CCDC66 CCDC8 CCDC85B CCDC87 CCDC9 CCDC92B CCDC97 CCN5 CCNDBP1 CCNE2 CCNH CCS CCT7 CD14 CD151 CD19 CD248 CD300LF CD300LG CD34 CD46 CD47 CD55 CD82 CDADC1 CDAN1 CDC14A CDC16 CDC20 CDC42BPB CDC42BPG CDC42EP3 CDC42EP4 CDCA2 CDCA4 CDCA5 CDHR4 CDHR5 CDIPT CDK15 CDK18 CDK2AP1 CDPF1 CDRT15 CDV3 CEACAM16 CEACAM19 CEBPZ CEBPZOS CELF1 CELSR1 CELSR3 CEND1 CENPK CENPL CENPM CEP170B CEP63 CERK CETN3 CFAP144 CFAP418 CFAP43 CFAP46 CFAP57 CFAP58 CFAP61 CFAP97D1 CFAP97D2 CFL1 CFLAR CHAC1 CHADL CHAMP1 CHD2 CHD5 CHD6 CHDH CHID1 CHL1 CHP1 CHRM4 CHRNA2 CHRNA9 CHRND CHRNG CHST1 CHST14 CIAO1 CIB1 CIBAR1 CILP2 CIMAP1A CIMIP7 CINP CISH CIST1 CKAP2 CKAP5 CKB CKM CKMT1B CLASRP CLBA1 CLCN3 CLDN18 CLDN19 CLIP1 CLK1 CLN6 CLPTM1 CLSTN1 CLU CLUH CNGA3 CNIH2 CNN3 CNNM2 CNNM3 CNNM4 CNTN4 CNTN6 COA5 COA8 COG1 COIL COL17A1 COL7A1 COP1 COPE COQ10B COQ6 CORO1A CORO1B CORO2B COX10 COX11 COX16 COX5B COX7C CPEB1 CPQ CPSF4L CR1 CRACDL CRACR2B CRBN CREB3L1 CRIP1 CRIP2 CRK CRLF1 CRNKL1 CRTC1 CRTC3 CRX CRY2 CSDC2 CSPG5 CSRNP1 CST3 CSTPP1 CTDSPL CTDSPL2 CTNNA1 CTNNBIP1 CTNS CTSB CTSD CTSF CTSW CUEDC1 CUEDC2 CUL4A CWC27 CXCL17 CXXC5 CYB561D2 CYB5D2 CYB5R3 CYP1B1 CYP26B1 CYP2E1 CYSTM1 DAAM1 DACT1 DACT3 DAG1 DALRD3 DARS2 DBF4B DBR1 DBT DCAF4 DCAKD DCLK3 DCP1A DCTPP1 DCUN1D2 DDB2 DDX39B DDX49 DDX55 DDX60 DDX60L DENND4A DENR DESI1 DFFA DGKE DGKZ DHRS12 DHRS7 DHX30 DHX34 DHX37 DHX57 DHX8 DIABLO DIMT1 DIO3 DIS3L DIS3L2 DLEC1 DLEU7 DLL4 DLST DMAP1 DMPK DNAAF19 DNAH1 DNAH7 DNAH9 DNAI2 DNAJB7 DNAJC11 DNAJC17 DNAL1 DNM3 DNTTIP2 DOC2A DOCK3 DOCK5 DOK1 DPF2 DPF3 DPH1 DPH2 DPH5 DPP3 DPP8 DPY19L4 DPYD DPYSL2 DPYSL4 DQX1 DR1 DRAP1 DRD4 DSTYK DUOX1 DUOX2 DUOXA1 DUOXA2 DUSP11 DUSP2 DUSP3 DUSP4 DUSP7 DYNLL2 DYNLT1 DYNLT4 DYRK3 DYSF DZIP1L EBF2 EBF3 EBNA1BP2 EBPL ECEL1 ECHS1 EFCAB6 EFEMP2 EFHD1 EFL1 EFTUD2 EGR4 EHBP1L1 EHD2 EHD4 EIF1AD EIF2AK2 EIF2B1 EIF2B3 EIF2D EIF3J EIF4E2 EIF4EBP3 EIF5 ELAC2 ELK4 ELL ELL3 ELOVL1 ELOVL3 ELP3 EMC6 EMX1 ENO1 ENO3 ENTPD5 EP300 EPB42 EPHB1 EPHX2 EPM2AIP1 EPS8L2 EPX ERBIN ERC2 ERCC1 ERCC2 ERI1 ERI3 ERICH5 ERICH6 ERMAP ERRFI1 ESCO2 ESPN ESRP1 ETHE1 ETV4 EXD1 EXOC3L2 EXOC3L4 EXOC6B EXOG EXT2 EXTL2 EXTL3 EZR F10 F2 F3 F7 FAHD2A FAHD2B FAM114A1 FAM117B FAM124A FAM13B FAM161B FAM171A2 FAM174B FAM178B FAM227A FAM53C FAM86B1 FAM86B2 FAM89B FAU FBLN1 FBRS FBXL15 FBXL19 FBXO16 FBXO41 FBXO46 FBXW12 FCF1 FCHSD1 FCMR FEM1B FER1L5 FES FEZ2 FIBP FIMP1 FITM2 FKBP8 FKRP FLACC1 FMNL1 FNBP1L FNBP4 FNDC1 FNDC3A FOSB FOSL1 FOXA3 FOXJ3 FREY1 FRMD5 FRMD8 FRY FSD2 FTCDNL1 FUOM FURIN FZD2 FZD3 FZD7 G0S2 G6PC3 GAL3ST3 GALM GALNTL6 GANC GAS6 GATAD2A GATD1 GATM GBF1 GCFC2 GCHFR GCLM GDF15 GDF6 GDPD3 GDPGP1 GEM GEMIN6 GEMIN7 GFAP GHDC GIGYF2 GIPR GJC1 GLCE GLRX3 GLT8D1 GLYCTK GMIP GMPPB GNAI2 GNAT1 GNG8 GNL3 GNPDA1 GNRH1 GOLGA4 GOLGA6L10 GOLGA6L4 GOLGA6L9 GOLM2 GORASP1 GPAT2 GPATCH11 GPATCH8 GPBP1L1 GPLD1 GPR132 GPR135 GPR149 GPR157 GPR171 GPR4 GPR52 GPR62 GPR87 GPR88 GPX1 GRAMD4 GRM2 GRN GRTP1 GSTO1 GSTO2 GTF2H3 GTF2H5 GTF3C3 GTPBP1 GTSE1 GUCA2A GZF1 H1-2 H1-3 H1-4 H1-5 H2AC11 H2AC12 H2AC13 H2AC14 H2AC15 H2AC16 H2AC17 H2AC4 H2AC6 H2AC8 H2BC10 H2BC11 H2BC12 H2BC13 H2BC15 H2BC17 H2BC4 H2BC5 H2BC6 H2BC7 H2BC8 H2BC9 H3C1 H3C10 H3C11 H3C12 H3C2 H3C4 H3C6 H3C7 H3C8 H4C1 H4C11 H4C12 H4C2 H4C4 H4C5 H4C6 H4C8 H4C9 H6PD HACD3 HAP1 HAPLN4 HARBI1 HARS1 HARS2 HAUS2 HBEGF HDAC3 HDAC5 HDDC3 HDGFL3 HEATR4 HEATR5B HECTD3 HECW2 HEXIM1 HEXIM2 HIF1A HIF3A HIGD1B HIP1R HIRIP3 HIVEP3 HJURP HK2 HLF HMBOX1 HMGB1 HMGN4 HNF4A HNRNPA1L2 HNRNPLL HOMER2 HOMER3 HPDL HPF1 HROB HS3ST3A1 HS3ST3B1 HSD17B1 HSD17B12 HSF5 HSPA4L HSPD1 HSPE1 HSPH1 HTRA2 HYAL3 HYCC2 HYI ICA1L IFITM1 IFITM5 IFRD2 IFT52 IGDCC4 IGF2R IGFL2 IGFL4 IGSF10 IHO1 IK IKBKE IL17RB IL20RB IL31 IL5RA IMPDH2 INA INF2 INKA1 INO80 INO80B INO80E INPP4A INPP5A INSM1 INTS14 INTS6 INTS8 INTS9 INTU IP6K1 IP6K2 IPO11 IPO13 IQCH IQGAP1 IRF2BP1 IRF6 IRGC ISCA2 ITGA11 ITGA2B ITGA9 ITIH1 ITIH3 ITIH4 ITM2B ITPKA ITPR1 ITPRIP ITPRIPL1 IVD JADE1 JAG2 JAKMIP3 JKAMP JMJD7 JPH2 KANSL3 KAT5 KATNAL1 KCNAB2 KCNH4 KCNIP3 KCNJ13 KCNJ14 KCNJ16 KCNJ2 KCNJ4 KCNK7 KCNN4 KCNRG KCNS2 KCTD13 KCTD18 KCTD8 KCTD9 KDM4A KIAA0319 KIAA0586 KIAA0930 KIAA2012 KIF13B KIF18B KIF1B KIF22 KIF23 KIF26A KIF2A KIF2C KIF9 KIZ KLB KLC1 KLC2 KLC3 KLF3 KLHDC8A KLHDC8B KLHL11 KLHL18 KLHL20 KLHL25 KLHL26 KLHL27 KLHL3 KLHL5 KMT5A KNDC1 KNL1 KNTC1 KPNA3 KRTAP5-1 KY L3HYPDH L3MBTL1 L3MBTL2 LAMB2 LAMB3 LAMP1 LAPTM4B LARGE2 LARP1B LAT LBX2 LCMT2 LCTL LEMD1 LIAS LIN52 LIPT1 LMAN2L LMNTD2 LONRF1 LOXL3 LPAR2 LPAR6 LPO LRFN4 LRP4 LRRC25 LRRC27 LRRC39 LRRC41 LRRC43 LRRC56 LRRC57 LRRC70 LRRC9 LRRFIP2 LRRN1 LRRTM2 LSM12 LSMEM2 LSP1 LTA LTBP2 LTBP3 LTK LUC7L3 LYG1 LYG2 LYPD3 LYSMD3 LZIC M1AP MACROD1 MADD MAIP1 MAL MAN2A2 MANF MAP1A MAP2K1 MAP2K4 MAP2K5 MAP2K6 MAP3K11 MAP3K14 MAP3K9 MAP4 MAP4K2 MAPDA MAPK3 MAPK8IP1 MAPKAPK2 MAPKAPK3 MAPKBP1 MARK3 MARK4 MARS2 MATN2 MAU2 MAZ MBLAC2 MBNL1 MBTD1 MCAT MCEE MCF2L MCHR1 MDK MED12L MED4 MED6 MED8 MEF2C MEI1 MEIOC MEIOSIN MEIS3 MESP2 METTL13 METTL16 MEX3B MFAP1 MFAP3L MFSD8 MGA MGAT3 MGAT4A MGMT MICB MIDEAS MITD1 MIURF MKNK1 MKS1 MLH1 MLNR MMD MME MNAT1 MNT MOB1A MOB2 MOB3C MOB4 MOGS MOK MON1A MORN2 MPHOSPH10 MPHOSPH9 MPL MPO MPP2 MPP3 MPP4 MPPED1 MPV17L2 MROH2A MRPL11 MRPL18 MRPL19 MRPL30 MRPL49 MRPL53 MRPS23 MRPS5 MRS2 MRTFA MSI2 MSL2 MST1 MST1R MTA1 MTDH MTERF3 MTG1 MTHFD2 MTMR4 MTMR9 MTNAP1 MTRFR MTUS2 MUC5AC MUC5B MUS81 MUSTN1 MVB12A MVP MYBL2 MYD88 MYH3 MYH8 MYL11 MYO1C MYOT MYPOP MZB1 N4BP2 N4BP2L1 N4BP2L2 NAA20 NAA80 NAALADL1 NAGA NAGK NAGS NANOS2 NAPA NAPB NASP NAT8 NBEAL1 NCAN NCAPH NCBP3 NCK1 NCKIPSD NCOR2 NDFIP1 NDUFA13 NDUFA2 NDUFAF1 NDUFAF3 NDUFAF6 NDUFAF7 NDUFB3 NECTIN2 NEFL NEFM NEIL2 NEK1 NEK3 NEK4 NEK5 NEURL1 NEURL3 NFAM1 NFATC2IP NFKB2 NGEF NGRN NICN1 NIF3L1 NIPAL2 NISCH NKIRAS2 NKPD1 NKX6-2 NLN NMB NME1 NME1-NME2 NME2 NME6 NMNAT1 NMT1 NOG NOL9 NOLC1 NOP53 NOTO NOVA2 NPAS1 NPAS4 NPC2 NPIPB8 NPRL2 NPTXR NR2C2AP NRG2 NRSN1 NSUN4 NT5C2 NT5DC2 NTRK3 NUAK2 NUCKS1 NUCLEOLIN NUDT14 NUDT15 NUMB NUP160 NUP50 NUSAP1 NXNL1 NXT1 OCEL1 OGFOD2 OIP5 OPA3 ORC2 OVCA2 OVOL1 OXSR1 P2RX1 P2RX5 P2RY1 P2RY12 P2RY13 P2RY14 P3H1 P4HTM PACS1 PACS2 PACSIN2 PAFAH1B1 PAGR1 PAIP2 PAIP2B PALLD PANO1 PAOX PAPLN PAPPA2 PAQR5 PARK7 PARP3 PARVB PARVG PBRM1 PBX4 PC PCBP4 PCCB PCDH12 PCDHA1 PCDHA10 PCDHA13 PCDHA2 PCDHA5 PCDHA7 PCDHA9 PCDHAC1 PCDHB10 PCDHB11 PCDHB12 PCDHB13 PCDHB14 PCDHB15 PCDHB16 PCDHB2 PCDHB3 PCDHB4 PCDHB5 PCDHB6 PCDHB7 PCDHB8 PCDHB9 PCDHGA1 PCDHGA10 PCDHGA11 PCDHGA12 PCDHGA2 PCDHGA3 PCDHGA4 PCDHGA5 PCDHGA6 PCDHGA7 PCDHGA8 PCDHGA9 PCDHGB1 PCDHGB2 PCDHGB3 PCDHGB4 PCDHGB5 PCDHGB6 PCDHGB7 PCDHGC3 PCDHGC4 PCDHGC5 PCGF6 PCID2 PCNX1 PCNX3 PCNX4 PCTP PCYOX1 PDCD11 PDE8A PDGFB PDIA3 PDP1 PDS5A PDS5B PELI3 PER3 PEX14 PEX16 PFDN1 PFKFB2 PFKFB4 PGAP1 PGBD1 PGGHG PGLYRP1 PGPEP1 PGRMC2 PHETA2 PHF11 PHF21A PHF21B PHF5A PHF7 PHLDB3 PHOX2B PIAS1 PIDD1 PIK3CD PIK3R3 PINLYP PIRT PITPNM2 PITX3 PKDREJ PKIG PLA2G4B PLA2G4D PLA2G4E PLA2G4F PLAUR PLCD1 PLCH1 PLCL1 PLD4 PLEKHF2 PLEKHG5 PLEKHH3 PLEKHM1 PLK3 PLK4 PLPPR4 PLPPR5 PLXNA2 PM20D1 PMM1 PMP22 PNLDC1 PNMA1 PNMA2 PNMA8A PNMA8B PNPLA2 PNPLA3 PNPLA5 POC1A POLA2 POLDIP3 POLE4 POLR1G POLR2L POLR3G POLR3H POP1 PPARA PPIH PPIL3 PPIP5K1 PPM1A PPM1E PPM1M PPM1N PPP1R13B PPP1R13L PPP1R14D PPP1R15A PPP1R37 PPP2R2A PPP2R2D PPP2R3A PPP4C PPP5C PPRC1 PPWD1 PPY PRADC1 PRAP1 PRC1 PRDM11 PRKAR2A PRKCH PRKD2 PRKD3 PROB1 PROM2 PROX2 PROZ PRR14 PRR5 PRRT2 PRSS16 PRSS56 PSD PSD2 PSEN1 PSMA3 PSMD13 PSMD9 PTBP2 PTCH2 PTDSS1 PTDSS2 PTGIR PTGR2 PTK2B PTPRCAP PTPRF PTPRT PURA PVR PWWP2B PYCARD PYGM QARS1 QPCT QPCTL QPRT QRICH1 RAB11A RAB11FIP5 RAB1B RAB29 RAB37 RAB6B RABEP2 RABGAP1L RAD51 RAD51C RAD54B RAD54L RAD9A RALGAPA2 RAMAC RAMP2 RANGAP1 RAP1GAP2 RAP2B RASA1 RASA3 RASSF1 RASSF5 RASSF7 RB1 RBM12B RBM14 RBM25 RBM47 RBM4B RBM5 RBM6 RBP7 RBX1 RC3H1 RCBTB1 RCBTB2 RCCD1 RCE1 RCOR1 RELA RELB RELL2 RERE RETREG3 REV1 REX1BD RFC1 RFC3 RFTN2 RFXANK RGS6 RGS7BP RHOA RHOD RHOV RIBC2 RIC8A RIDA RILPL1 RILPL2 RIN1 RIN2 RIOX1 RIPOR2 RMDN2 RMDN3 RNASEH2B RNASEH2C RNF123 RNF14 RNF180 RNF220 RNF43 RP1L1 RPA1 RPAP1 RPEL1 RPL27 RPL29 RPL3 RPL30 RPL38 RPL4 RPL9 RPLP1 RPLP2 RPS17 RPS19BP1 RPS6KB2 RPS6KL1 RPS8 RPUSD2 RRP7A RRP9 RSPH3 RSPH6A RSRC2 RTCA RTF1 RTKN RTL6 RTN1 RTN2 RUMY1 RUNDC3A RWDD3 RYK SAC3D1 SACK1F SAE1 SAG SART1 SASS6 SATB2 SAXO2 SBNO1 SCAP SCARA3 SCARB1 SCART1 SCGN SCLT1 SCMH1 SCN10A SCN11A SCN5A SCO1 SCPEP1 SCUBE1 SCYL1 SDC2 SDK2 SEC11A SELENOK SELENOT SELENOW SEMA4B SEMA4C SEMA4F SEPTIN1 SEPTIN3 SEPTIN4 SERAC1 SERF2 SERHL2 SERINC4 SERPINC1 SERPINE3 SETDB2 SETMAR SEZ6L2 SF3B1 SFMBT1 SFR1 SFXN2 SFXN5 SGCZ SGF29 SGK2 SGO2 SGSM2 SGSM3 SGTB SH2B1 SH3BP4 SH3GL3 SH3PXD2A SH3RF1 SHF SHISA3 SHISA5 SHISA6 SHISA8 SHISAL1 SHPK SIAH2 SIPA1 SIPA1L1 SIRAL2 SIRT3 SIVA1 SIX1 SIX4 SIX5 SKOR1 SLC1A5 SLC22A1 SLC22A12 SLC22A13 SLC22A14 SLC22A3 SLC23A1 SLC24A1 SLC24A3 SLC25A17 SLC25A20 SLC25A22 SLC25A31 SLC25A33 SLC25A38 SLC25A39 SLC25A42 SLC25A45 SLC26A6 SLC26A9 SLC28A1 SLC28A2 SLC29A2 SLC2A1 SLC30A4 SLC30A7 SLC35A3 SLC35C1 SLC35F4 SLC35G2 SLC35G5 SLC38A6 SLC39A11 SLC41A1 SLC44A3 SLC45A1 SLC45A3 SLC4A1 SLC4A9 SLC60A1 SLC68A1 SLC6A16 SLC6A9 SLC71A1 SLC7A1 SLC8A2 SLC8A3 SLC9C2 SLC9D1 SLCO2A1 SLCO3A1 SLFNL1 SLK SLX1A SMAD3 SMAD6 SMC1B SMG6 SMG9 SMIM14 SMIM45 SMOC1 SMYD5 SNAP23 SNAPC1 SNAPC5 SNORC SNRNP200 SNRNP35 SNRPD2 SNRPG SNU13 SNX32 SNX7 SNX9 SOD2 SORCS1 SORCS3 SORD SOS1 SOST SOX1 SOX9 SPACA4 SPAG9 SPATA12 SPATA24 SPATA32 SPATS2L SPCS1 SPG11 SPI1 SPINT1 SPN SPNS1 SPNS3 SPOCK1 SPR SPRN SPRY4 SPRYD7 SPSB1 SPTBN2 SPTBN5 SQOR SRCAP SREK1 SREK1IP1 SRGAP2 SRPRB SRR SRRM5 SRSF1 SRSF6 SRSF7 SSBP4 SSTR2 ST13 ST3GAL3 ST8SIA2 STAB1 STAC STAG1 STAMBP STARD13 STARD7 STARD9 STIMATE STK17B STK3 STK32C STMN4 STN1 STRADB STRC STRN STRN4 STXBP4 SUCLA2 SUCNR1 SUCO SUFU SUGP1 SUGP2 SULT1A3 SULT1A4 SULT4A1 SUMF1 SUPT4H1 SV2B SVBP SYCE1 SYMPK SYNDIG1L SYNGR1 SYNJ2 SYNJ2BP SYT12 SYT13 SYT14 SYT16 SYTL3 SYVN1 SZT2 TAB1 TAF5 TAF7 TAGAP TALDO1 TAOK2 TASOR TAX1BP3 TBC1D22A TBX6 TCP1 TCTA TCTN2 TDP2 TECPR2 TEDC1 TEF TEKT3 TEKT4 TESK2 TET3 TEX14 TEX22 TEX261 TEX264 TF TFDP1 TGFA TGFB1I1 TH THBD THSD1 THUMPD2 TIA1 TIE1 TIGD1 TIGD3 TIMCC TIMM9 TIPIN TKT TLCD3B TLCD4 TLCD4-RWDD3 TLR9 TLX2 TM6SF1 TM6SF2 TM7SF2 TMCC2 TMCO6 TMED2 TMEM100 TMEM101 TMEM106A TMEM108 TMEM115 TMEM121 TMEM125 TMEM127 TMEM131 TMEM132B TMEM134 TMEM151A TMEM160 TMEM161A TMEM161B TMEM179 TMEM181 TMEM201 TMEM219 TMEM220 TMEM237 TMEM242 TMEM255B TMEM269 TMEM272 TMEM53 TMEM62 TMEM67 TMEM69 TMEM80 TMEM87A TMEM89 TMUB2 TNFAIP2 TNFRSF13C TNFRSF9 TNFSF4 TNKS TNN TNNC1 TNR TNRC6B TOB1 TOB2 TOM1L1 TOMM20L TOMM40 TOP6BL TOPBP1 TOX2 TP53BP1 TP53I11 TP53INP1 TPRKB TRAF3 TRAF3IP3 TRAIP TRAK2 TRANK1 TRAPPC13 TRAPPC6A TRARG1 TREX1 TRIM13 TRIM23 TRIM25 TRIM35 TRIM38 TRIM40 TRIM69 TRIM8 TRMT13 TRMT5 TRMT61A TRMU TRNT1 TRPM8 TRPV1 TRPV3 TSGA10 TSGA10IP TSPAN1 TSPAN18 TSPAN4 TSPO TSPOAP1 TSPYL5 TSR1 TSSK6 TTBK2 TTC17 TTC21A TTC31 TTC38 TTC9 TTLL1 TTLL12 TTLL13 TTPAL TTYH2 TUBG1 TUBG2 TUBGCP2 TUBGCP4 TUFM TULP4 TUSC2 TXNDC9 TYRO3 TYW5 UBA52 UBA7 UBC UBE2D2 UBE4B UBL3 UBR1 UBTF UCHL1 UCN2 UGDH UNC45A UNC50 UPF1 UPF3A UPK3A UQCC5 UQCRB UQCRC1 UQCRH UROD USP19 USP4 USP40 USPL1 UTF1 UTP14C UTP18 UTP25 UTS2 VAMP3 VAMP4 VASP VAX2 VCAM1 VCF1 VENTX VEZF1 VILL VIRMA VPS18 VPS33A VPS33B VPS36 VPS37B VPS39 VRTN VSX2 WBP1 WBP1L WDFY2 WDR12 WDR19 WDR20 WDR48 WDR54 WDR55 WDR73 WDR76 WDR81 WDR82 WFIKKN2 WHAMM WNT5A WNT7B WTAP XIRP1 XKR6 XPNPEP3 XRCC1 XRCC3 XRCC6 XRN2 XYLB YBX1 YIF1A YJEFN3 YLPM1 YOD1 YPEL3 ZAP70 ZAR1L ZBTB12 ZBTB42 ZC3H4 ZC3H7B ZCCHC8 ZDHHC14 ZDHHC24 ZFPL1 ZFYVE1 ZFYVE19 ZFYVE21 ZG16 ZKSCAN3 ZKSCAN4 ZKSCAN8 ZMAT2 ZNF101 ZNF106 ZNF114 ZNF14 ZNF165 ZNF18 ZNF180 ZNF184 ZNF2 ZNF221 ZNF225 ZNF226 ZNF227 ZNF229 ZNF230 ZNF233 ZNF234 ZNF253 ZNF283 ZNF284 ZNF285 ZNF296 ZNF391 ZNF395 ZNF404 ZNF408 ZNF410 ZNF428 ZNF45 ZNF48 ZNF486 ZNF506 ZNF511 ZNF514 ZNF541 ZNF574 ZNF575 ZNF589 ZNF592 ZNF626 ZNF629 ZNF664 ZNF682 ZNF688 ZNF689 ZNF691 ZNF710 ZNF768 ZNF774 ZNF785 ZNF839 ZNF90 ZNF93 ZNHIT2 ZNRD2 ZSCAN12 ZSCAN16 ZSCAN2 ZSCAN23 ZSCAN26 ZSCAN29 ZSCAN31 ZSCAN9 ZSWIM5 ZSWIM6 ZWILCH ZZEF1
Column: 41467_2026_77114_MOESM5_ESM.xlsx-SI_Data_2_22-ABC_target_EnsemblID

Genes (136): ACTR8 ALMS1 ALOX5AP AP2A2 ARHGAP27 ARID5B ATP8A1 BTN2A1 BTN2A2 BTN3A2 C4orf33 CCDC175 CCDC6 CLPTM1 CLUH COL19A1 CORO7 COX11 CPNE7 CR1 CRHR1 CTSB DALRD3 DDHD2 DEDD DMWD DOC2A DRD1 DRG2 EFL1 EIF4G1 ELAC2 ELOVL1 ELP1 EML2 ERI1 FAM167A FAM86B1 FTCDNL1 FURIN GATAD2A GATD1 GLT8D1 H4C3 HIVEP1 HIVEP2 HLA-E IFT57 INPP5D IRF2BP1 KANSL1 KIF19 KIZ KLC1 LAMP1 MAPT MCHR1 MED8 MFHAS1 MGMT MLH1 MTHFD1 MYO1C NAGA NCKIPSD NDFIP2 NDUFA2 NDUFAF6 NDUFAF7 NEIL2 NEK4 NICN1 NMB NUP50 OSMR PABPC1L PACS1 PCCB PCDHA10 PCDHA13 PCDHA2 PCDHA8 PCID2 PDF PHETA2 PIP5K1A PNPLA6 PPM1M PPP1R13B PPP2R2B PRKD3 PSMD2 PVR RAP2B RCBTB1 RIN1 RNF180 RPL23 SFMBT1 SIRT3 SLC30A9 SLC9C2 SMIM45 SNU13 SNX32 STRC SYT12 SYT16 SYVN1 TALDO1 TIE1 TMEM125 TMEM161B TMEM219 TMEM33 TOMM40 TOP6BL TRAPPC6A TRMT61A TSPOAP1 VWA5B2 WDR6 XKR6 XPNPEP3 XRN2 YWHAB ZDHHC14 ZKSCAN7 ZMAT4 ZNF184 ZNF222 ZNF223 ZNF391 ZNF45 ZSCAN16 ZSCAN31
Column: 41467_2026_77114_MOESM7_ESM.xlsx-Fig1D_G-Unnamed_6

Genes (152): ABHD14A-ACY1 ACTR8 ALMS1 AMT AP2A2 ARL17A ARL17B ARMC7 AS3MT BLTP1 BORCS7 BTN2A2 BTN3A1 BTN3A2 BTN3A3 C15orf40 C4A C4orf33 CCDC175 CCHCR1 CDK10 CFAP57 CLCN3 CLUH COX11 CR1 CRHR1 CSDC2 CTSB DARS2 DHX38 EFEMP2 ELAC2 EPS8L2 ERI1 FAM167A FIBP FLOT1 FTCDNL1 FURIN GATAD2A GATD1 GLT8D1 GOLGA6L4 GOSR1 GPX1 GSTP1 H1-2 H4C13 H4C3 H4C8 HLA-C IFT57 IGFL4 INO80E IQCH KANSL1 KIAA1143 KLC1 KMT5A LINC02210-CRHR1 LRRC37A LRRC37A2 MAP2K5 MAPDA MAPT MARK3 MAU2 MCHR1 MGMT MGRN1 MOGS MRPS21 MUC6 NAGA NCKIPSD NEK4 NICN1 NMB NSF NUP50 NUP85 OR2B8 P4HTM PABPC1L PACS1 PBRM1 PCCB PCDHA10 PCDHA11 PCDHA12 PCDHA13 PCDHA2 PCDHA6 PCDHA7 PCDHA8 PCDHA9 PCDHB3 PDF PNPLA2 POLR3H PPM1M PRKD3 PRSS55 PVR RCBTB1 RFT1 RPLP2 SCLT1 SF3B1 SFMBT1 SLC30A9 SLC9B1 SLC9C2 SLF1 SMDT1 SMIM45 SNORC SNU13 SNX19 SNX32 SPATA33 SRA1 STRC STXBP4 TIE1 TKT TM6SF2 TMEM33 TOM1L1 TRANK1 TRMT61A TYW5 VARS2 VPS4A WBP1L WBP2NL WDR6 WNT3 XKR6 ZKSCAN3 ZKSCAN7 ZKSCAN8 ZMAT2 ZNF155 ZNF165 ZNF391 ZNF501 ZNF502 ZSCAN23 ZSCAN29 ZSCAN31
Column: 41467_2026_77114_MOESM7_ESM.xlsx-Fig2A-B-Unnamed_2

Genes (84): ABHD14A-ACY1 ACTR8 ALMS1 AMT AP2A2 ARL17A ARL17B AS3MT BORCS7 BTN3A2 C4A C4orf33 CLCN3 CLUH COX11 CR1 CRHR1 DARS2 ELAC2 EPS8L2 ERI1 FAM167A FTCDNL1 FURIN GATAD2A GATD1 GLT8D1 GPX1 H4C3 H4C8 HLA-C IFT57 IQCH KANSL1 LINC02210-CRHR1 LRRC37A LRRC37A2 MAP2K5 MAPDA MAPT MAU2 MCHR1 MGMT MOGS NCKIPSD NEK4 NMB NUP50 P4HTM PABPC1L PBRM1 PCCB PCDHA10 PCDHA11 PCDHA12 PCDHA13 PCDHA2 PCDHA7 PCDHA8 PCDHA9 PNPLA2 PPM1M RCBTB1 RPLP2 SCLT1 SF3B1 SFMBT1 SLC30A9 SLC9C2 SMIM45 SRA1 STRC TIE1 TKT TOM1L1 TRANK1 TRMT61A TYW5 VARS2 WBP1L WDR6 XKR6 ZMAT2 ZSCAN29
Column: 41467_2026_77114_MOESM7_ESM.xlsx-Fig2C-Source_Data_Figure2C_Number_of_MPRA-emVARS_and_their_concordance_with_eQTL_betas_clumped_by_eQTL_target_gene_locus

Genes (110): ACTR8 ALMS1 ALOX5AP AP2A2 ARHGAP27 ATP8A1 BTN2A1 BTN2A2 BTN3A2 C4orf33 CCDC175 CLUH CORO7 COX11 CPNE7 CR1 CRHR1 CTSB DALRD3 DMWD DOC2A ELAC2 ELOVL1 ELP1 EML2 ERI1 FAM167A FAM86B1 FTCDNL1 FURIN GATAD2A GATD1 GLT8D1 H4C3 HIVEP1 IFT57 KANSL1 KIF19 KIZ KLC1 LAMP1 MAPT MCHR1 MED8 MFHAS1 MGMT MLH1 NAGA NCKIPSD NDFIP2 NDUFA2 NDUFAF6 NDUFAF7 NEIL2 NEK4 NICN1 NMB NUP50 OSMR PABPC1L PACS1 PCCB PCDHA10 PCDHA13 PCDHA2 PCDHA8 PCID2 PDF PIP5K1A PNPLA6 PPM1M PRKD3 PVR RAP2B RCBTB1 RIN1 RNF180 RPL23 SFMBT1 SLC30A9 SLC9C2 SMIM45 SNU13 SNX32 STRC SYT12 SYT16 SYVN1 TALDO1 TIE1 TMEM161B TMEM219 TMEM33 TOMM40 TOP6BL TRAPPC6A TRMT61A TSPOAP1 WDR6 XKR6 XPNPEP3 XRN2 YWHAB ZDHHC14 ZKSCAN7 ZNF184 ZNF222 ZNF391 ZNF45 ZSCAN31
Column: 41467_2026_77114_MOESM7_ESM.xlsx-Fig3A-B-Unnamed_6

Genes (25): CHRNA3 CLU CNOT1 CNTN4 CR1 EPHA1 EPHX2 FAM167A FES FTCDNL1 FURIN HCN1 KDM4A KIZ MAPT MICB MRPS33 PTK2B RERE SLC17A4 STAG1 TRANK1 VPS33B WNT3 XKR6
Column: 41467_2026_77114_MOESM7_ESM.xlsx-Fig3F_ii-Unnamed_14

Genes (24): ALMS1 CDK2AP1 CFL1 CHRNA3 CNTN4 CR1 FURIN HCN1 MAPT MGRN1 MICB NDUFAF7 NECTIN2 NIP7 PTK2B RERE SCRN3 SLC17A4 STAG1 TAOK2 USP4 WNT3 XKR6 ZSWIM6
Column: 41467_2026_77114_MOESM7_ESM.xlsx-Fig3F_ii-Unnamed_18

Genes (480): AHR AIRE ALX3 ALX4 AR ARHGEF12 ARID3A ARID5A ARID5B ARNT ASCL2 ATF1 ATF2 ATF3 ATF4 ATF6 ATF7 BACH1 BACH2 BARHL2 BARX1 BATF3 BBX BHLHA15 BHLHE22 BHLHE23 BHLHE40 BHLHE41 BRCA1 CBX5 CCDC6 CCNT2 CDC5L CEBPA CEBPB CEBPD CEBPG CENPB CHD2 CLOCK CPEB1 CREB1 CREB3 CREB3L1 CREB3L2 CREB5 CRX CTCF CTCFL CUX1 CUX2 DBP DLX2 DLX3 DLX4 DMRT2 DMRT3 DMRTA1 DMRTA2 DRGX E2F1 E2F3 E2F4 E2F7 E2F8 E4F1 EBF1 EGR1 EGR2 EGR3 EGR4 ELF1 ELF2 ELF3 ELF4 ELK1 ELK3 ELK4 EMX1 EN2 EOMES EP300 ERF ESR1 ESR2 ESRRA ESRRB ESRRG ETS1 ETS2 ETV1 ETV2 ETV3 ETV4 ETV5 ETV6 ETV7 EVX1 EVX2 FEV FOXC1 FOXC2 FOXD1 FOXD2 FOXD3 FOXF1 FOXF2 FOXG1 FOXJ1 FOXJ2 FOXJ3 FOXK1 FOXL1 FOXM1 FOXN1 FOXO1 FOXO3 FOXO4 FOXO6 FOXP1 FOXP3 FOXQ1 GABPA GATA1 GATA2 GATA3 GATA4 GATA5 GBX1 GBX2 GCM1 GCM2 GFI1 GLI2 GLIS1 GLIS2 GLIS3 GMEB1 GMEB2 GRHL1 GSC2 GTF2I GZF1 HAND1 HBP1 HDAC2 HDX HERPUD1 HES1 HES5 HES7 HESX1 HEY1 HEY2 HIF1A HINFP HLF HLTF HLX HMGA1 HMGN3 HMX1 HNF1A HNF4A HOMEZ HOXA1 HOXB2 HOXB3 HOXD1 HOXD8 HOXD9 HSF1 HSF2 HSF4 HSFY2 ID4 IKZF1 IKZF2 IKZF3 INSM1 IRF1 IRF2 IRF3 IRF4 IRF5 IRF6 IRF7 IRF8 IRF9 IRX2 IRX3 IRX4 IRX5 ISL2 ISX ITGB2 JDP2 KLF12 KLF13 KLF16 KLF4 KLF7 LBX2 LEF1 LHX1 LHX2 LHX3 LHX4 LHX5 LHX6 LHX9 LMO2 LMX1B MAF MAFB MAFF MAFG MAFK MAX MAZ MEF2A MEF2D MEIS1 MEIS2 MEIS3 MEOX2 MESP1 MGA MIXL1 MLX MLXIPL MNT MNX1 MSC MSX1 MTF1 MXI1 MYB MYBL1 MYBL2 MYC MYCN MYEF2 MYOD1 MYOG MZF1 NANOG NEUROD2 NEUROG2 NFAT5 NFATC1 NFATC2 NFE2 NFE2L1 NFE2L2 NFIA NFIB NFIC NFIL3 NFKB1 NFKB2 NFYA NHLH1 NOTO NR2C2 NR2E1 NR2E3 NR2F1 NR2F2 NR2F6 NR3C1 NR3C2 NR4A2 NR5A1 NR5A2 NR6A1 NRF1 NRL OLIG1 OLIG2 OTP OTX1 OTX2 PAX2 PAX3 PAX4 PAX5 PAX6 PAX7 PAX8 PBX1 PBX3 PGR PHOX2A PHOX2B PITX2 PITX3 PKNOX1 PKNOX2 PLAG1 PLAGL1 POU2F1 POU2F2 POU3F1 POU3F2 POU3F3 POU4F1 POU4F2 POU4F3 POU5F1 POU5F1B POU6F1 POU6F2 PPARA PPARG PRDM1 PRDM4 PROX1 PTEN PTF1A RAD21 RARA RARB RARG RAX2 RBPJ REL RELA REST RFX1 RFX2 RFX3 RFX4 RFX5 RFX7 RHOXF1 RORA RREB1 RUNX1 RUNX2 RUNX3 RXRA RXRB RXRG SCRT1 SCRT2 SETDB1 SHOX2 SIN3A SIRT6 SIX1 SIX3 SIX4 SIX5 SMAD3 SMAD4 SMC3 SNAI2 SOX1 SOX10 SOX11 SOX13 SOX15 SOX17 SOX18 SOX2 SOX3 SOX30 SOX4 SOX5 SOX7 SOX8 SOX9 SP1 SP100 SP2 SP3 SP4 SPDEF SPI1 SPIB SPZ1 SREBF1 SREBF2 SRF STAT1 STAT3 STAT4 STAT5A STAT5B STAT6 TAL1 TBP TBR1 TBX1 TBX19 TBX2 TBX20 TBX21 TCF12 TCF3 TCF4 TCF7 TCF7L1 TCF7L2 TEAD1 TEAD2 TEAD3 TEAD4 TEF TF TFAP2A TFAP2B TFAP2C TFAP2E TFAP4 TFCP2 TFCP2L1 TFE3 TFEB TGIF1 TGIF2 THAP1 TLX2 TOPORS TP53 TP63 TP73 UNCX USF1 USF2 VAX2 VDR VENTX VSX2 XBP1 YY1 YY2 ZBED1 ZBTB12 ZBTB14 ZBTB16 ZBTB18 ZBTB3 ZBTB33 ZBTB49 ZBTB6 ZBTB7A ZBTB7B ZBTB7C ZEB1 ZFX ZIC1 ZIC2 ZIC3 ZKSCAN3 ZNF143 ZNF219 ZNF232 ZNF263 ZNF281 ZNF282 ZNF35 ZNF350 ZNF354C ZNF384 ZNF410 ZNF423 ZNF524 ZNF589 ZNF628 ZNF652 ZNF691 ZNF713 ZNF740 ZNF75A ZNF784 ZNF8 ZSCAN16 ZSCAN26
Column: 41467_2026_77114_MOESM7_ESM.xlsx-Fig4A_C-Unnamed_2

Paper: PMC13616973 (part 4 of 5)
